Source: Rummagene, which extracts columns of genes from supplementary tables. Genes are given as human symbols even where the study used another organism, and not in the table's order.

Genes (18): CHI3L1, CXCL1, CXCL5, CXCL6, CXCL8, DEFA5, DEFA6, DUOX2, DUOXA2, MMP10, MMP3, MMP7, REG1A, REG1B, REG3A, SLC6A14, TNIP3, VNN1
Column: v1.xml-TABLE_2-Gene

Genes (16): ABCG2, ANPEP, BMP3, G6PC1, HSD3B2, HSPB3, MEP1B, MS4A10, OTOP2, PCK1, PDE6A, PITX2, SLC26A2, SLC38A4, SLC3A1, SLC51A
Column: v1.xml-TABLE_3-Gene

Genes (8): IFNG, IL13, IL1B, IL4, IL6, STAT3, TGFB1, TNF
Column: v1.xml-TABLE_6-Upstream_Regulator

Genes (15): CHI3L1, CXCL1, DEFA5, DEFA6, DUOX2, DUOXA2, LCN2, MMP3, NOS2, PI3, REG1A, REG3A, S100A9, SAA1, SLC6A14
Column: v1.xml-TABLE_7-Gene

Genes (18): ABCG2, ADH1C, ANPEP, CA1, CHP2, FABP1, GUCA2A, GUCA2B, HMGCS2, OTOP2, PADI2, PCK1, PRAP1, SLC26A2, SLC38A4, SLC51A, TMIGD1, UGT2A3
Column: v1.xml-TABLE_8-Gene

Paper: PMC6265054
